Gene lists read by software from the paper's tables and supplementary files (Rummagene). Names were converted to human gene symbols, whatever the organism studied; row order is not kept.

Genes (275): ACADM, ACTB, ACTC1, ACTG1, ADA, ADAMTS9, AGA, AGT, AHSG, AKR1B10, ALB, ALDH3A1, AMY1A, AMY1C, ANG, ANPEP, ANXA1, ANXA2, APOA1, ARG1, ARID1A, ARID2, ASAH1, ATP2C2, ATP6AP1, B2M, B4GALNT3, BASP1, BCL2L14, BCOR, BGLAP, BPIFA1, BPIFA2, BPIFB1, BPIFB2, BPIFB4, BPIFB6, BRCA2, C3, C6orf58, CA6, CACNA1H, CALML3, CALR, CASP8AP2, CEACAM5, CENPF, CES1, CFL1, CFL2, CHAD, CHIA, CIC, CLK3, CLSTN1, CLU, CNTRL, COL14A1, COL17A1, COL1A1, COL1A2, COL25A1, COL2A1, COL4A4, COL5A1, COL7A1, CPD, CPE, CPQ, CRISP3, CST4, CTSA, CTSB, CTSC, CTSD, CTSH, CTSV, CTSZ, DAG1, DMBT1, DNAH5, DNAH7, DNAH8, DNAJC3, DNASE1, DOT1L, DPP7, DRC1, DYNC2H1, ECPAS, EGF, ENO1, EPB41L5, FAM3D, FBH1, FCGBP, FUCA2, FURIN, GALNT6, GANAB, GCNT1, GGH, GLG1, GNPTG, GOLIM4, GOLM1, GP2, GPC4, GPX6, GRID1, GRN, GSN, GSTO1, HDLBP, HEXB, HP, HPX, HSP90AB1, HSPA13, HSPA5, HTATSF1, HYOU1, IFI30, IFNAR2, IRGM, ITGB1, ITIH5, JCAD, JCHAIN, KALRN, KARS1, KIAA1217, KIF5A, KLK1, KLK14, KLK2, KLK3, KLKB1, KRT10, KRT13, KRT14, KRT15, KRT4, KRT6B, KRT76, KXD1, LBP, LCP1, LDHA, LEKR1, LGALS3BP, LIFR, LIPF, LMO7, LPO, LSR, LTF, LYZ, MAN1A1, MAN2B1, MANF, MED13, MFGE8, MTCL1, MUC5B, MYDGF, MYH13, MYH4, MYH6, MYO15A, NAGA, NAGLU, NCKAP5L, NCOR2, NEFH, NGF, NPC2, NR1I2, NUCB1, NUCB2, OBP2B, OBSCN, OLFM4, OLFML3, P4HB, PAM, PARP2, PCNT, PDIA3, PGK1, PGLYRP1, PIGR, PIP, PKM, PLEC, PLOD1, PLXNA3, PNLIPRP1, PPP1R14B, PPP6R3, PPT1, PRDX4, PRDX6, PRKDC, PRPS1, PRR11, PRSS1, PRSS2, PSAP, PSG9, PXDN, QSOX1, QTRT1, REG3A, REN, RNASE1, RNASEH2B, RNASET2, RNF213, RPGRIP1L, RPTN, RSPO1, RYR1, RYR3, S100A9, SCGB1A1, SCGB1C2, SDC4, SDCBP, SELENBP1, SEMA3C, SERPINA3, SERPINB1, SERPINB11, SERPINB12, SERPINB4, SFTPB, SGO2, SLC3A2, SMPDL3A, SPATA31D1, SPEF2, SRPRA, ST3GAL6, ST6GALNAC2, STK10, STRBP, SUPT6H, TCN2, TDRD3, TEX2, TF, TFF2, TGM3, THBS1, TIMP2, TKT, TPI1, TPP1, TRANK1, TRPM7, TSHZ3, TTN, TTR, TUFM, UBR1, USP36, VMO1, WFDC12, WFDC2, XIRP2, YWHAZ, ZBTB44, ZFC3H1, ZG16B
Column: 12953_2015_68_MOESM5_ESM.xlsx-Sheet1-Unnamed_3

Genes (274): ACADM, ACTB, ACTC1, ACTG1, ADA, ADAMTS9, AGA, AGT, AHSG, AKR1B10, ALB, ALDH3A1, AMY1A, AMY1C, ANG, ANPEP, ANXA1, ANXA2, APOA1, ARG1, ARID1A, ARID2, ASAH1, ATP2C2, ATP6AP1, B2M, B4GALNT3, BASP1, BCL2L14, BCOR, BGLAP, BPIFA1, BPIFA2, BPIFB1, BPIFB2, BPIFB4, BPIFB6, BRCA2, BTBD8, C3, C6orf58, CA6, CACNA1H, CALML3, CALR, CASP8AP2, CEACAM5, CENPF, CES1, CFL1, CFL2, CHAD, CHIA, CIC, CLK3, CLSTN1, CLU, CNTRL, COL14A1, COL17A1, COL1A1, COL1A2, COL25A1, COL2A1, COL4A4, COL5A1, COL7A1, CPD, CPE, CPQ, CRISP3, CST4, CTSA, CTSB, CTSC, CTSD, CTSH, CTSV, CTSZ, DAG1, DMBT1, DNAH5, DNAH7, DNAH8, DNAJC3, DNASE1, DOT1L, DPP7, DRC1, DYNC2H1, ECPAS, EGF, ENO1, EPB41L5, FAM3D, FBH1, FCGBP, FUCA2, FURIN, GALNT6, GANAB, GCNT1, GGH, GLG1, GNPTG, GOLIM4, GOLM1, GP2, GPC4, GPX6, GRID1, GRN, GSN, GSTO1, HDLBP, HEXB, HP, HPX, HSP90AB1, HSPA13, HSPA5, HTATSF1, HYOU1, IFI30, IFNAR2, IRGM, ITGB1, ITIH5, JCAD, JCHAIN, KALRN, KARS1, KIAA1217, KIF5A, KLK1, KLK14, KLK2, KLK3, KLKB1, KRT10, KRT13, KRT14, KRT15, KRT4, KRT6B, KRT76, KXD1, LBP, LCP1, LDHA, LEKR1, LGALS3BP, LIFR, LIPF, LMO7, LPO, LSR, LTF, LYZ, MAN1A1, MAN2B1, MANF, MED13, MFGE8, MTCL1, MUC5B, MYDGF, MYH13, MYH4, MYH6, MYO15A, NAGA, NAGLU, NCKAP5L, NCOR2, NEFH, NGF, NPC2, NR1I2, NUCB1, NUCB2, OBP2B, OBSCN, OLFM4, OLFML3, P4HB, PAM, PARP2, PCNT, PDIA3, PGK1, PGLYRP1, PIGR, PIP, PKM, PLEC, PLOD1, PLXNA3, PNLIPRP1, PPP1R14B, PPP6R3, PPT1, PRDX4, PRDX6, PRKDC, PRPS1, PRR11, PRSS1, PSAP, PSG9, PXDN, QSOX1, QTRT1, REG3A, REN, RNASE1, RNASEH2B, RNASET2, RNF213, RPGRIP1L, RPTN, RSPO1, RYR1, RYR3, S100A9, SCGB1A1, SDC4, SDCBP, SELENBP1, SEMA3C, SERPINA3, SERPINB1, SERPINB11, SERPINB12, SERPINB4, SFTPB, SGO2, SLC3A2, SMPDL3A, SPATA31D1, SPEF2, SRPRA, ST3GAL6, ST6GALNAC2, STK10, STRBP, SUPT6H, TCN2, TDRD3, TEX2, TF, TFF2, TGM3, THBS1, TIMP2, TKT, TPI1, TPP1, TRANK1, TRPM7, TSHZ3, TTN, TTR, TUFM, UBR1, USP36, VMO1, WFDC12, WFDC2, XIRP2, YWHAZ, ZBTB44, ZFC3H1, ZG16B
Column: 12953_2015_68_MOESM5_ESM.xlsx-Sheet1-Unnamed_4

Paper: PMC4355469
